Gene lists read by software from the paper's tables and supplementary files (Rummagene). Names were converted to human gene symbols, whatever the organism studied; row order is not kept.

Genes (6): CD163, CD274, IL10, VEGFA, IL6, GAPDH
Column: 12967_2026_7697_MOESM1_ESM.docx-0-Gene

Paper: PMC12797798
